Paper: PMC4317172
Gene lists read by software from the paper's tables and supplementary files (Rummagene). Names were converted to human gene symbols, whatever the organism studied; row order is not kept.

Column: supp_gr.173435.114_TableS3.xlsx-Summary-Unnamed_0
Caption: Supplemental Material
Genes (11): ASCL1, CTCF, FOXO3, MAX, NFIC, OLIG2, SMC1A, SOX2, SOX21, SOX9, TCF3
